Paper: PMC5476947
Gene lists read by software from the paper's tables and supplementary files (Rummagene). Names were converted to human gene symbols, whatever the organism studied; row order is not kept.

Column: CG-18-287.nxml--Unnamed_0
Caption: **8**  Association of reduced CAPCR set from inspection of negative outcome group. CAPCR coding regions were determined using selection criteria of any coding region with greater than 50% of negative outcome barcodes and less than 50% of positive outcome barcodes having a mutation in that coding region. (Source data present in “SOM Table 8, source file”)DSCAMFAT3MUC17PCDHGC58.65E-05
Genes (18): ADGRV1, ANK2, APC, COL11A1, DNAH10, DNAH11, DNAH3, DNAH5, DNAH7, DNAH8, DSCAM, DST, FAT3, FAT4, FBN2, FLG, MUC16, MUC17

Column: CG-18-287.nxml--Unnamed_2
Genes (10): ANK2, DNAH10, FBN2, NEFH, NF1, PCDH15, PCDHAC2, SPTA1, SYNE2, XIRP2

Column: CG-18-287.nxml--Unnamed_3
Genes (18): MYH1, MYH2, MYO18B, OBSCN, PAPPA2, PKHD1L1, PTPRT, RP1, RYR1, SCN10A, SCN11A, SPHKAP, THSD7B, TNXB, TRANK1, UNC13C, USH2A, ZFHX4

Column: CG-18-287.nxml--Unnamed_4
Genes (18): ABCA13, AHNAK, AHNAK2, APOB, BIRC6, DNAH17, DNAH2, DNAH9, DNHD1, DYNC1H1, EPPK1, FAT1, FCGBP, FSIP2, HERC1, HERC2, HMCN1, HYDIN

Column: CG-18-287.nxml--Unnamed_5
Genes (18): BLTP1, LPA, LRP1, LRP1B, MACF1, MDN1, MUC2, MUC5AC, MUC5B, MYCBP2, OBSCN, RNF213, RYR1, RYR2, RYR3, SACS, UBR4, USH2A

Column: CG-18-287.nxml--Unnamed_6
Genes (16): ACVR1, ALK, ARAF, BRAF, CTNNB1, EGFR, FGFR2, FLT3, FRK, HRAS, JAK2, KRAS, MTOR, NRAS, PRKACA, RAF1

Column: CG-18-287.nxml--Unnamed_7
Genes (22): AKAP12, AXIN1, BMP2, BMPR1B, BMPR2, BRCA1, BRCA2, BRMS1, CASZ1, CDKN2A, CHD5, CHEK2, CTCF, DLC1, DOK2, FLCN, FOXP3, GPR68, ING1, ING4, INPP4B, KISS1

Column: CG-18-287.nxml--Unnamed_8
Genes (22): KISS1R, KLF6, LATS2, LIMD1, MAP2K4, MED23, PBRM1, PEBP1, PLPP5, PRDM2, PTEN, RB1, RECK, SMAD4, SMAD7, SMARCB1, SP100, TFPI2, TMPRSS11A, TXNIP, VHL, WWOX
